Paper: PMC13786563 (part 2 of 4)
Source: Rummagene, which extracts columns of genes from supplementary tables. Genes are given as human symbols even where the study used another organism, and not in the table's order.

Column: 12864_2026_13308_MOESM1_ESM.xlsx-Table_S26-Unnamed_16
Genes (1565): SGSM1, RSPO1, SEPTIN2, CTBP2, PCDH8, KCNJ10, PER2, ERC2, SHISA2, TSPEAR, AMOTL2, CRTC1, ADGRF5, MYO9B, CASZ1, KIF26A, ASTN2, BCL2L11, BARX1, ACKR3, NQO2, MAP3K7CL, SLX1A, IFFO2, DEAF1, SASH1, PEG3, NBEA, TIPE1, PMM2, LIMD1, MYO1B, NKG7, PHF19, HIVEP2, HSPB7, CRYBB1, KIAA1671, TNNI1, LY6H, CPT1B, COBL, SCAP, SLC6A19, ADAMTS17, ABR, SLIT3, NXN, DBH, NPRL3, PARVA, ZP3, SREBF1, ST3GAL2, HSPA1A, SPON2, IGFALS, STRIP2, WNT3, ACVR1B, LYSMD2, CD99, FARP2, ZBED3, GNAT1, CSTPP1, ICAM4, USP7, NAALADL1, GPR62, MAGEL2, SND1, WDR20, SULT2A1, DOK7, PVALB, TMEM63C, ZHX2, ABCA2, IRF2BPL, BDH2, PXDN, IGSF3, CUL4A, ZNF771, TBX18, SLC20A2, HTRA4, CELF4, RGS10, CABIN1, MEST, JPH1, RET, EEFSEC, CRKL, SH3RF1, SNTG2, DNAJB6, TMEM134, PRDM11, CNNM3, HOXB4, LNX1, TMEM230, NCF1, ACKR5, ZNF217, TVP23A, STS, PTGR3, BRF2, ZC3H3, TRANK1, SLC2A9, TRAF3, CYP27A1, CBR4, CNTF, MYADML2, MICAL3, FMNL3, DLL1, ITGBL1, FBLN1, NOS1, RAB11FIP1, SCARA5, GDNF, OTOG, WDR25, PHPT1, BIN1, TMEM119, RNF207, GNG12, PTDSS2, IGFN1, ANO6, ANO1, GPR20, INPP5A, MYO5B, DISP1, CBY2, CACNG4, TRIB3, DNMT3A, MAPK11, SIM1, ZSWIM9, UPB1, TTC7A, MATN2, LRRC14B, CACNA1H, LRRC8D, EMILIN2, MAPK4, VAV2, ANO2, FA2H, PEPD, TULP4, RSAD2, CSRP2, TRMT61A, PRRT3, KRTCAP3, PKMYT1, ECE1, PSPN, MB21D2, PACSIN3, FAM43A, TBL1X, DYRK1B, CD9, SARDH, ST18, MZF1, KCNC1, KHK, DOK6, MINDY4, KCNF1, EFCAB11, KMT2C, RHOD, WDFY4, RANBP3, SLC45A3, PTPN1, HSPB3, CYB561, CARMIL2, TOLLIP, DISP2, SACK1A, TRIM63, PPP1R13L, CROCC2, CCL28, QSER1, H1-7, GGACT, RNF170, TTLL2, CLIP2, VWC2, SMPD4, PRKAR1B, BAG1, PRDM10, ASS1, RPS6KB2, RAPH1, SLC35E4, ITPRIPL1, PLEKHM1, CBFA2T3, POLR3H, CD300LG, SMYD4, ESYT2, MPRIP, KLHL26, EEF2K, PTPRS, TNNT3, TBX1, LZTS1, CDH2, TH, ZFYVE28, VAC14, CHAC1, CHKA, DGCR8, ITPK1, PRKG1, FMNL1, IGSF21, JPH4, SLC39A11, FAM222A, PHLDB1, PDLIM4, GRIN3A, RGS9, CRX, FAM193A, SH2B1, SHROOM1, ZFYVE21, WDR97, FZD2, WNT7A, FUZ, CA10, ARHGEF10L, LRRC71, TOM1L2, DTX2, LATS2, MXRA8, INTS1, QSOX2, ARHGEF19, NCOR2, LAMA5, SMPX, SLC6A11, COX10, SCLY, POR, TNXB, ADAMTS13, EBF2, FAAP100, ARHGAP35, LEF1, HR, GDF6, COL6A3, RIPOR3, CATSPERG, WHRN, PRDM5, ASRGL1, BIN3, MICALL2, LMTK3, AQP1, DNAH8, KIF1A, ADCK5, TBC1D17, CLYBL, SH3TC1, COLEC11, OSBPL8, HOXA9, CLDN12, CD59, NMRK2, GAS7, MCC, GGT5, WWOX, DHX34, ALPL, ADARB1, CELSR1, REEP6, COMMD9, CPSF4, WFS1, SP5, CECR2, ESAM, VPS37B, CHST8, LRP8, GPR135, CAMK4, ZNF385D, CES3, FOXO1, LYL1, EFHB, PTPRF, FGFR3, MEX3A, RPL21, NUP210, AGGF1, CAMK2B, COL14A1, CLPTM1, SLC25A45, DYNC2I1, TNS2, PRKCA, COL5A1, NINJ2, DCDC2C, CDH23, FBLN2, TTYH3, PLCXD1, ADAMTSL2, SYT7, ASIC2, ERFE, NUP62, TBC1D22A, TRIM58, PPFIA1, PRKCG, HOXC4, TCF15, FAM120B, MYO1F, THRB, AK8, GRIN2C, RCAN2, PPP1R3G, KCNC3, DOK4, OR10AC1, EHD2, WNT6, WDR81, RRP12, BOP1, FBXL22, BFSP1, OLFM1, MPPED1, ASB18, SMPD3, RNF114, NLRP6, CACNA1B, RCC1, ATP1B3, SRGAP3, LTBP4, SMTN, GRIK5, TGFB3, RNF112, NUMA1, SLC67A1, TACC1, LRP4, IRF2, CACNA1D, TSPOAP1, NOVA2, SHANK3, ABCA13, GATA6, CMIP, MAP3K11, UAP1L1, KCNK10, TSNARE1, ANKS1A, ASIC4, SIRT2, FGL1, KYAT1, SLC41A3, LOXL4, ITPR1, TUBA3E, ARMC6, SACK1H, BSN, PSD3, PTPN3, SCARF2, ZFPL1, MYH14, MYO10, DLL4, TMEM184A, PKD1, HIC1, PKP1, FGFR2, NLE1, RXRA, GIT1, MST1, ADARB2, TNFAIP2, TCF7L1, LMOD1, PRRX1, TRPV2, GPRC5B, ITPR3, KCNH6, CLIC3, AIFM3, RPS6KA2, TCF4, TIGD5, MGARP, FIZ1, CDC42BPB, PLCL2, MCU, ANOS1, CDC45, PLCH2, TTLL9, TRIM25, KIF25, HIP1R, RELT, RHOF, MAGI1, PHF21B, TUBGCP6, PDE10A, IRS1, FKBP6, DENND1A, PLXND1, PHRF1, STK32C, ACAD9, MATN1, UBC, MAN1B1, CBLC, SNX25, MTUS2, SEPTIN3, ECEL1, PATZ1, MTRFR, PGGHG, HDLBP, CERK, COL7A1, SACK1E, PTPRN2, DENND1B, DCAF5, CLEC16A, SLC7A1, PITPNM2, FAM171A1, ME3, MAPKAPK3, LRRFIP1, ERGIC1, GGA1, NRP1, PDCD1, MRC2, TBC1D24, SEMA4B, SDS, PTGDS, MYOM2, PDE7A, CCDC141, OSBP2, WDR5, SNED1, GNA12, FGFR1, ROBO4, ASPG, DGCR2, GPRC5C, AXIN1, PIEZO1, TRAPPC9, RGMA, MMP11, KIF13B, LARS2, MISP3, FOXF2, CTIF, CDHR1, IL17D, ISL2, IP6K3, MACROD1, FAM217A, PLEKHA5, TPH2, ANKRD23, HRC, SPTB, PTPRE, TBC1D16, ADAP1, HTRA1, MATN4, LMF1, ITGB2, ACOX2, TENM4, NFAM1, CACNA1A, SLC43A2, ASPSCR1, SLC12A3, PDGFB, RFC2, CMBL, CTBP1, ARHGEF1, HSF2BP, CCDC85C, LTBP3, ERI3, SBF1, FAM163B, ZBTB16, SEPTIN9, PWWP3A, MIPEP, MVB12B, COL8A1, PPP1R12B, IFT43, LRRK1, GRK7, PHACTR3, GGT1, TSPAN4, MAN1C1, SNTB1, SYNJ2, TTC28, B3GAT1, GCK, ABCG8, PICK1, FAM171A2, SEMA5B, SLC29A4, NDST1, ALDH1A3, IRF4, CACNG1, SLC9A3, MRPL54, ABL1, DENND2A, JPH3, ENTPD2, DMPK, DZIP1L, FRMD4A, DENND6B, SCAF8, PDE9A, DSP, ZDHHC3, DPH7, FBXL5, HLX, SLC39A13, MADD, CORO7, PRR5L, SYNGAP1, NAPRT, FBXL15, SLC38A10, ABTB3, ADA, STOM, WDR37, TNNI2, NECAB3, PGP, SCARB1, ARHGAP4, MAPK8IP1, NUPR1, PTK7, CCDC88C, SNX9, ITPKB, KCTD7, IKBKB, ABCA9, LHFPL2, ERG, DCC, CFAP144, EVL, UBQLN1, LSP1, RFTN1, SNX29, MBOAT7, KLF2, CLDN1, FGF2, DEPTOR, GALNT17, BCR, FHOD3, GPT, GBP4, CXCL2, SLC4A11, CBS, CUX1, PIK3C2B, WNT7B, HSD11B1L, MEX3B, FOXN1, ALOX12, LMTK1, TRRAP, CHAT, DRC3, ALPK2, CCND2, BRF1, BEND3, KHDRBS2, IQSEC3, ZFAND3, TCF20, SMAD6, SCPEP1, COPZ2, MCAT, LDLRAP1, MYT1L, MBP, RAP1GAP2, CABP7, GAK, MGLL, ZMYND8, FAM163A, SPSB1, SMAD7, FNDC1, LIMS1, KCNQ1, PEDS1, SPRYD3, VPS52, RDH5, MAMSTR, SRC, TSHZ2, AGPAT4, GPR26, MYO6, ATG16L2, CDAN1, MKX, PARP12, ACTN1, ADAMTS15, AHRR, C2CD4C, SLC22A2, POLR1A, KLF4, PRKAG2, ENOX1, RNF157, FAM167A, BAHCC1, PRPF31, FUT7, PLCG1, FAM110B, TLN2, CNTN2, NPAS3, ZNF787, TIAM1, B4GALNT4, GALNT9, NCAPG2, PLEKHA2, TRAPPC12, CENPA, GNAS, PADI3, NMNAT2, GPR65, CAMK2A, CCDC88B, ZNF536, WDR86, MAL2, CARS1, SLC7A5, ARHGEF10, TRPV6, GNB1L, MAB21L4, SMTNL1, CDX2, BCAR1, OTOF, ATF6B, TXNRD2, MCPH1, NPAS1, SLC22A31, MED15, CCDC106, PREX1, LRRC56, LRP2, SYN1, GRK2, GPX3, FZD8, GPR35, MAD1L1, QTGAL, CUEDC1, FRMPD1, DSCAML1, MGAT3, SIPA1L3, EML1, ZNF710, GABBR1, ASAP3, DAG1, QRICH2, FBXO2, LEMD1, FAM110D, TRABD2B, HAND2, TUBA8, MADCAM1, PTPRT, KCNJ6, HM13, STK4, FAM20A, HAPLN2, CALM3, KCNK13, POLRMT, CTDP1, TSSK1B, PADI2, NAP1L4, COA8, AKAP12, CNOT12, PRRT1, TAL1, PYGM, DOCK1, PRRX2, GREB1, IL6R, RAB17, CHCHD6, SCNN1D, KIRREL1, NRN1L, RTL1, RANGAP1, ABCA7, EPS15L1, GCN1, COLGALT2, FGFR4, NEK7, STARD10, IFT54, ACP5, CHD6, WIPI2, SAFB2, CACNA1S, LMX1A, HOXA4, SYNM, MLST8, LMX1B, NFATC2, EMILIN1, GPRIN2, PGS1, IGDCC3, WFDC1, SFMBT2, LCMT2, PALLD, KDM6B, URB1, CAV3, SMTNL2, CSGALNACT1, ADAMTS16, MFN2, SOX9, HDAC4, G6PD, KLHL30, MEGF8, DENND11, LAIR1, GPSM1, RALGPS1, GNA13, EPHA2, ETS1, PLXDC1, UBE2QL1, MTHFR, RAPGEF5, ADGRG5, PITX2, CDK14, BEST2, FGF9, RHPN2, EIF4EBP1, HOXB3, TSC2, PLCG2, DHRS13, PINK1, LPXN, SDF4, CA4, TNK1, ADAMTSL4, SCAMP4, ST6GALNAC1, WIZ, SYNE3, FOXK1, ZAP70, HNF4A, NSG2, EVX2, EXD3, CCDC185, IGF2, ALOX15B, SH3BP2, TEDC1, TSPAN18, SMYD1, ACOT7, FAT2, UNC93B1, RHEX, RNF220, SMAD3, ONECUT2, MLC1, RBM20, KRT17, SEMA4C, KCNH2, ADCY5, CCDC40, GPAT4, PPIF, ADCY9, ING5, SLC7A9, ARSG, GRHL2, RBM15, GABRR1, BICD1, RGS6, SLC25A25, STK24, ZAR1, ZC3H7B, ZNRF3, AJM1, MAML3, CEP68, PLCB2, POLR3B, BCAS4, SH3PXD2A, UBE3C, ASAP2, NCF2, EFNA2, EIPR1, ZNF423, SHANK2, BSND, TGFB1I1, CTNND2, MSI2, HBM, HSPB8, EFNB2, DGKD, C1RL, AIF1L, INAVA, HSD17B1, GRB10, RUSC1, NEK6, HSPA2, PHETA2, TUBA3C, GAREM1, ATP2B2, SLC22A23, ST3GAL3, TLE3, RIN3, LHPP, ESPNL, CIITA, CLDN4, TRAF1, ZNF532, GTF2IRD1, OXTR, NEU4, TNRC6C, HOXC10, MEGF6, EBF3, PNLDC1, SEMA4D, HIVEP3, ABCA4, EZR, NAV2, EIF4EBP3, SMG6, ACOXL, LETM1, HOXB9, ADAMTS18, DISC1, STRN4, CDK6, CYGB, GJA4, FOXN3, DEDD2, USP42, SUSD4, MAP1B, CLMN, N4BP2L1, MEGF9, LCP2, AGFG2, PRRC2B, GASK1B, WT1, CCNP, CPNE5, GMDS, PPP1R9B, TARBP2, SLCO3A1, RASSF5, SPECC1L, UBE2E2, RALGDS, PTP4A3, TRPV3, TADA2B, SSC5D, GPBAR1, LRRC1, RUNX1, CARNS1, ARNT2, NTRK3, ARAP3, RAD52, REN, NEDD4L, EML3, DYNC1I1, BACH1, EXOC3L4, ST8SIA1, FARP1, LHX2, ESRRA, ADGRD1, DNAH17, SLC25A1, GADL1, BCL11B, DERL3, GRIK4, ATPAF2, RASSF10, PCNX3, PLEKHA6, TEPSIN, NID2, ADAMTS14, HS6ST1, TBX2, SYNPO, MSANTD1, CHST6, PTGFRN, COL4A2, MYH3, CAP2, TMEM266, PODN, PFKP, WIPI1, ZNF296, CRHR1, SCN4A, ARHGAP10, CACNG5, PHOSPHO1, PPP5C, HMG20B, GNAI2, SYNGR1, NDOR1, PCDH1, TEX264, ADORA2A, HPCAL1, DDR1, FOXI2, ZFPM1, SPTBN5, MORN1, MAP2K6, CACNA1I, CD40, LEFTY2, AMZ1, KCP, GAL3ST2, AMOTL1, UQCC1, USP49, DOCK9, NYAP1, KREMEN1, NOL3, AFAP1, LPCAT1, TG, ALG12, STBD1, AAK1, TP53I13, PHF10, TMC6, XPO6, SLC7A4, AXIN2, RBFOX3, MMP17, GRIN2D, ATP13A2, ATP11A, PITX3, IGF1R, RAPSN, CD93, UQCC2, AGPAT2, ELOVL5, POC1A, CDC14B, KLC3, TMEM72, GNAZ, VWA5B1, VWA8, P2RX3, GATA2, NKX2-5, OPLAH, SCRN1, HUNK, CCDC9, SLITRK5, HERPUD1, RUNDC3A, DIS3L2, EDAR, GATA3, TANC2, SF3A1, OPTN, SLC7A14, LEMD2, KIAA0232, SULT4A1, NFIX, ARHGEF7, TNRC18, BCAP31, BMP6, SORCS3, REXO4, SCMH1, TGFBR2, MOB2, CENPB, ENKD1, ACTN4, GAL3ST3, PSKH1, FLNB, SLC60A1, NTN1, CDC37, EN1, SLC30A2, DRAXIN, TNIP2, MB, MBTPS1, MAST1, JAKMIP1, PHEX, USP10, TGM2, ELMOD1, SLCO4A1, MAPK8IP3, SLC15A3, PTH1R, HHATL, DYSF, TRIM8, SPEG, ASAP1, LHX6, ARHGAP25, DPP6, S1PR2, GRAMD4, ZFAT, MAFG, GRIP2, MPO, TBC1D14, FAM53B, CALN1, SPSB4, USP36, TRPM5, FADS2, NRIP3, RAB11FIP5, MTCL2, VPS26B, RIN2, KIF17, DPF3, AFDN, ZBTB42, KCND3, SLC6A3, KCNE4, ATP2A1, TSHZ3, NPB, ITGA9, INHBB, SLC16A3, GALNT7, SNAPC4, MARCHF8, TMEM131L, TNNC2, FCAMR, SLC6A9, CMTM6, GLI2, SLC4A7, MDFI, JPT1, ZBTB4, MYO16, CFAP298, NIP7, IMPA2, ADAMTSL3, WSCD2, KLHDC7A, CHMP6, AGAP2, LRSAM1, TDRD9, LRRC27, PPFIA4, ALDH1L1, UBE2E1, DNASE1L2, DZIP1, TBX3, CELA3B, NRN1, CPEB3, ITSN1, PRDM1, CXCL14, TPP2, HOXD3, CNTNAP3, IGF2R, MAEA, RAPGEF1, PACRG, EBF1, LRP5, IRGQ, OSBPL10, LRRC30, PLSCR2, NIBAN2, NR4A1, PTH2R, RARB, RUVBL1, GRM4, WNK2, ARHGAP27, HPDL, NOTCH1, NME9, MAZ, PCMTD2, TMEM240, NECTIN1, NLRC3, BCL9L, VPS50, DENND3, CCR10, FAM20C, PAPLN, RHBDF2, CDH4, CNKSR3, COL1A2, ICAM5, HOXA11, SLC8A3, ADGRG6, ADTRP, LRP1, GABBR2, RAP1GAP, KIF16B, PCNX1, TMEM145, IFRD2, PLXNA2, CTNNBIP1, COPS7A, STAU1, MAP3K10, DHRS3, GPR107, TNFRSF19, PDZD2, SORBS1, ABRA, IFFO1, GATA5, TCIRG1, FGD5, PDE6B, CSPG4, DTX1, GTF3C1, N4BP3, TFPI2, SH2B2, BCL2, SPOCK2, ZBTB7C, TBC1D8, SIGIRR, DRC11, VIPR1, LDLRAD3, PLVAP, PNMA1, ETS2, CRACR2B, CDYL, SMARCB1, FSTL3, EHBP1L1, CD81, SYT16, TECPR1, TMEM50B, NHSL3, MOK, SH3BP5, PODXL, TRAPPC10, KDM2B, COL18A1, RADIL, ACP4, PKP3, ADGRB1, MYBPC2, SLC14A2, SH2D3C, MRPS25, CA6, MYO18B, ULK1, PACC1, CD248, SLC27A5, NYX, PTPRU, SYNPO2L, IL3RA, EGFR, WNT10A, IDUA, THAP4, COL13A1, GPR152, BCAR3, VRK1, SSBP3, TSPAN9, NHLH2, ZFTA, TTC7B, PACS2, COL1A1, S100A10, TBX4, PPP1R15A, TRPC3, ILDR1, SPI1, CFD, RARRES2, DBP, MNT, WDR27, LBX1, PEBP4, PSD4, CCM2L, JAKMIP3, OVOL2, KREMEN2, SDK1, NFATC1, KBTBD12, MYH11, CACNA2D3, ADK, SCUBE1, CHPF, CROCC, FBXO15, SULF2, ACSS1, MCTP1, ZBTB46, ADRA1D, TAGLN2, ENTREP1, FIBCD1, HOMEZ, TENT5A, NEK8, ABCB8, AGRN, MEX3D, B3GNT2, P2RX6, GPR143, APCDD1L, IL34, NUSAP1, PRKAG3, RYR1, NEDD9, PIK3R4, NOC2L, GPC1, UBR4, PODXL2, DOCK4, ERN1, NR2F1, TGFBR3, NREP, DCP1B, NKD1, ADSS1, EGFL7, ISLR2, SYT2, GFOD1, KIF21B, FCGRT, CARD9, KCNG2, ARHGAP8, PLEKHH3, IQSEC1, INSL3, TULP2, ABTB2, RAI1, SMOC2, PLD4, SEMA6A, METTL13, RHBDD2, VIPR2, RFLNA, SDK2, PKN3, RAB5C, ABLIM2, TBX15, SDHB, HMCN2, NTM, TERT, TMEM44, LRIG1, DNM2, AKAP13, FARS2, FUT1, C1QTNF9, KHDC3L, SIGLEC10, WBP1L, MED27, PALM2AKAP2, MEGF10, MGRN1, DOP1B, EVA1B, SPNS2, ST6GALNAC2, GATD1, COL27A1, SLC12A7, NPHP1, NAPA, NRXN2, JAG2, GRID2IP, NEURL1, PITPNM3, SDC4, SLCO2A1, MEIS1, MLPH, WNT3A, SH2B3, PITPNA, GLB1L2, AKAP1, SLC45A4, CA3, IFT140, EFCC1, TCN2, DTX4, GPT2, LRCH1, PAX6, SLC2A11, IPO9, POLN, SLC8A2, TRIM56, ADAM12, UHRF1, AGAP1, KCNT1, HEG1, SRBD1, SQSTM1, GSE1, ERBB2, ARPC1B, SLIT1, ZMIZ1

Column: 12864_2026_13308_MOESM1_ESM.xlsx-Table_S27-Unnamed_11
Genes (279): ERCC2, BMI1, ABCA13, EFNA3, DZIP1, NR2F1, CACNA2D2, KREMEN2, ZNF831, STK24, BCOR, NIPA1, HMOX2, PLXNB2, PKN3, CXCL2, FAM222A, SCARF2, MRPL28, AHSG, SLC22A31, NKAPL, BICRA, RBM20, PABPC4L, ESRP2, HTATIP2, GNA15, TRIM37, CD151, LARP4B, ATP1B3, THAP7, MYL3, ACOX2, TRIP6, PARVG, GSN, DUSP8, TMEM184A, SP6, NTN1, MSMB, PODN, GPR25, SCX, MSX1, GPT, PLEKHG4, MT1E, ARVCF, GALR1, MYOZ3, OR10AC1, CLASP1, SLC1A5, SNRPN, PLA2G2A, INSL3, SNED1, HOXC11, SOCS1, NKX2-3, NAPRT, TERT, ECEL1, TMC8, TCN2, SOCS3, IRX3, PHETA2, PAX8, RIPOR1, EHBP1L1, MAB21L1, TBX1, LCAT, RPS29, RHEB, AKT2, SULT2B1, ASIC3, SBK1, ESPNL, HACL2, NODAL, FAM78A, GLIPR1L2, TMEM50B, PNPLA6, CLDN7, TRIM56, LSP1, KCTD12, TRAF3, CHRM1, SFRP2, ASB18, NPHS2, ABCA7, SDC3, FAM170B, DRC11, MEST, TREH, MEOX2, RAET1G, RAP1B, WIPF3, ASB10, LRRC30, NKD2, FSIP2, SH2B3, PITX1, PEG3, SOBP, SPON2, TRAF6, TPPP3, CRYGN, NES, GPR132, H1-8, B3GNT2, CLEC6A, PAPOLB, GLB1L3, VEGFB, PALLD, ISL2, KCNC4, INPP5D, ESX1, PDE6B, NINJ1, ACSL1, LAD1, KRTCAP3, TNNC2, TVP23A, SMTN, TSSK1B, CLDN4, MB21D2, MAGEL2, HIF3A, SORBS1, ITPK1, INS, FBXO43, MAB21L4, KRT83, CALCA, PSD4, IP6K3, SOX15, LIMK2, NBDY, EDRF1, MLC1, AGO2, KCNC1, GRIN2C, SLITRK5, AGAP2, TWIST2, NPY, SAMD11, FTMT, FBXO39, YWHAG, MITF, OXT, PTPRA, PKMYT1, TOE1, USF2, OOEP, AK1, LRRC4B, CRYAA, FOXP1, RTL6, RASIP1, GCGR, SACK1F, PKP3, NNAT, SRRM1, CNN3, DNMT3A, SLC7A10, FAM124B, WDR97, NSMF, ARHGAP9, RTN4RL2, PDCD1, TRIM10, PPM1F, PTMA, DIPK1B, POLR3H, HHATL, ADAP1, ECE1, CSPG5, NSD2, LXN, RADX, KLHDC7A, TAGAP, FEZF2, F10, SLC6A6, SOWAHB, SPACA4, NR4A1, TNNI1, CARD9, AS3MT, OIP5, AMZ1, B3GNT9, SRSF10, CAMSAP2, DCDC2C, CIMAP2, ACOT4, CTNND1, ELL, CANT1, SEC61A2, LRRC14B, HOXB1, S100A2, IFNLR1, LRRC3, KCNA5, DDT, SLC30A10, ALDH1B1, CNTFR, GCLC, NHLRC4, ENG, GPRC5C, LOXL4, NAT14, TBX18, ITPRIPL1, UPB1, AJM1, RBP1, IRX6, ARF4, NANOS2, SSTR5, TAGLN3, ARHGEF7, GHRL, GFOD1, HOXC5, FZD10, C1QL1, LRRC74B, BEX5, ASRGL1, SOAT1, AKT1, MAPK11, EIF4EBP3, FOXI2, RAMAC, PROZ, SPECC1, PTGDS, ABTB1

Column: 12864_2026_13308_MOESM1_ESM.xlsx-Table_S27-Unnamed_12
Genes (178): LMNTD2, MAFA, BRICD5, IRF3, AGO2, RASSF4, NACC2, THAP4, MIDEAS, SSNA1, RASSF10, TIMM10, SMPD4, ECI2, DPYSL4, COL5A1, PCBP4, NEURL1, MUTYH, ANKRD9, CASZ1, PDGFA, DTNB, TMEM140, MCHR1, SERPINF2, TH, CEMIP, CD34, DCLK2, TRERF1, SLC12A9, GMDS, TMEM198, KLHL26, UBE3C, TBC1D17, SLC25A39, CNN2, TRAF7, SHANK1, NRBP1, UAP1L1, AFF3, EN1, SOX8, RASL10A, MNMIP1, TEF, EME2, ESX1, CHCHD6, ATP8A2, METTL27, SP9, RARRES2, F7, PEX16, SLC6A3, SACK1H, ZNF446, RPS6KA2, MZT2B, KCNG1, MELTF, GATA6, SPTB, ZNF628, ECI1, NKX6-2, CCDC8, TECPR2, ACP2, CORO6, XAF1, UNC13D, TTYH2, KLHL22, PPP1R16A, NDOR1, ALLC, IZUMO1, TSPOAP1, IRX5, MED10, MRPL21, MKRN2, HSPB1, IFITM1, DDX49, ELAVL1, NARS1, HOXA3, TAOK2, LRRC56, MAN2B1, ADI1, RALBP1, INO80C, SPPL2B, SHOX2, ZNF609, GRN, VSX2, SLC22A23, MEA1, SNAI1, FBLN1, GNA12, PITX1, SPOCK2, SLC22A31, BRMS1, CTSF, IFT140, SGSM3, SLC39A4, GSX2, HHEX, CHST12, F10, PUSL1, GPR143, ARHGAP8, ADRA1B, CCL1, FAM89B, TRIP13, TMEM18, CACNA1I, CACFD1, VAV2, SCLY, FGFRL1, NR2F1, MBTPS1, MMP15, PAXX, KIF26A, SPINDOC, ELOVL3, EFNA4, TMEM134, SCYL1, PACSIN1, ALPK2, USP40, SLC16A3, TXNRD2, FDXR, BOP1, CBX8, DHTKD1, TBR1, SULT4A1, BSCL2, CDK11B, GRIP2, BCR, ATP13A2, SUPT4H1, STPG4, LAT2, HOXC6, RIN1, TNRC18, CLN8, EEF1D, JAK3, AHRR, SLC12A4, NUBP2, SNAPC4, LYL1, TUBA3E, SBK1, MEAK7, TEDC1

Column: 12864_2026_13308_MOESM1_ESM.xlsx-Table_S27-Unnamed_13
Genes (806): RPL3L, HSD11B1L, SOX9, SIPA1, ICE1, PRSS56, GPR158, CEP170B, CRB2, PIGQ, ITGB5, PPP1R16A, LATS2, TAGLN3, DIPK1B, IRF2, HOXA4, TMPRSS13, TOB2, INTS1, INTS11, CYSRT1, LRP2, TMPRSS2, TRIB3, GGT1, DISC1, RASD2, STKLD1, ABTB1, KDM4B, BACH1, XPNPEP1, ZFTA, TNFRSF11A, BSND, WNT10A, SEMA5A, FGF8, KLHDC4, SCARF2, NES, SLCO5A1, IGSF3, NFIC, RPUSD4, MAFG, FGF17, SRSF10, GMDS, BICDL1, GSTT2, SLC5A2, SMTN, ACTR3B, SLC29A4, YEATS2, SEMA5B, S1PR3, DUSP15, BATF, POLL, IFI6, GAS2L1, HHATL, RAPSN, GFOD1, LRRC4B, NSUN5, GPR25, USH1G, PKD1, TRERF1, HOXC5, RTN4RL2, PHYHIP, VPS18, CTBP2, VCPIP1, ARHGEF2, FAM171A2, ZNF366, SSC5D, CNN3, TLE2, DACT3, MBP, B4GALT2, HMCN2, NOVA2, AHSG, SYBU, LTB4R, SAMD11, KCNC1, PALLD, LRRN4CL, ADAM33, WIPF1, KREMEN2, LPCAT1, SH3TC1, P2RX6, TRIO, SYNE3, PAX8, ZFYVE21, ACE, FOXO6, BICRA, MAGEL2, SIPA1L3, RBM20, PAX5, BCL3, LAMA5, POLR3A, KRT78, SIX2, LTB4R2, PTGIR, TSPOAP1, GALNS, MMAB, CSPG5, PKP3, IL4I1, HACL2, GLP1R, UBR4, AMH, GALR1, TMEM266, LYNX1, CCR10, FOXS1, LRFN3, SOCS3, GRIN2C, SDHB, PMPCA, DNAJC18, KCNQ1, KL, EPPK1, COMP, ZNF469, CLIC3, BAIAP3, RTL6, FZD5, ZDHHC3, LTBP3, OTOF, TRIP6, ASIC3, DAG1, VPS37B, BMI1, NUDT14, PITX3, ARHGAP8, NEU4, PPP5C, KRTCAP3, NKX2-5, CYREN, DRAXIN, ZNF771, PAX1, EDRF1, ZC3H4, SAMD14, MPP4, SORCS2, ARHGAP27, GNA15, ACOX2, AMZ1, CDH15, VASN, SYT3, FAM167A, FSCN2, SIM2, SLC17A7, LTF, HIC1, IGLON5, TGFBI, ADAMTS15, ADGRA1, DKKL1, EXOSC10, SRC, VWA5B1, TRMT61A, HMOX2, LPAR5, SCAF1, FNDC1, CDCP2, ARHGAP39, SDK2, FLNC, MEF2D, PIEZO1, ADAMTS14, PLA2G6, CNBP, ARHGAP9, MZF1, ATP7B, SACK1H, SH3BP1, COL18A1, ADCY4, PHC2, ABHD17A, GIT1, PRRC2B, DNAJC4, NEURL1B, RREB1, STK32C, AKT2, MYOZ3, FARP1, JPH3, ZFPM1, PIM1, IGFALS, CACNA1A, ARHGEF10L, DCDC2C, ERFE, SBK2, SH2D3C, GJB5, HEYL, NLRC5, IL21R, MALL, TJP3, CELA3B, KIF25, CNTROB, EPHX3, METTL13, ADGRD2, TSSK1B, IRS1, HECTD4, CACFD1, SLC8A3, BLCAP, APLP2, LSR, EMILIN2, PHOSPHO1, SYNPO2L, ABO, KRT83, STRADA, TANC2, PRDM1, IL34, PACS2, ANKRD9, PKP1, SNAI1, TBX2, INPP5D, PEAK1, ERGIC1, CNOT12, ITPRIPL2, ANO2, PEAR1, LRP1, STARD10, PRF1, CNTNAP5, UAP1L1, LMNTD2, MAP7D1, CIITA, TRIM8, KCNG2, ANKRD65, SHANK1, BSN, MAB21L1, PRLHR, GRM4, CHD5, INSL3, FTMT, MLC1, LINGO4, NELFA, ZNF784, DNASE1L2, OR10AC1, CA4, TMEM221, FIGNL2, PLA2G2A, PSD4, LDHD, ALKBH4, NF2, HIRIP3, ABCF1, ARX, MAST3, RCCD1, MMP25, MYH14, SEZ6L2, HLX, CCNP, TSPYL5, MB21D2, LAMC3, SLC12A3, MXRA5, GLB1L2, TSEN54, LEFTY2, ELMO2, LRRC30, RIPOR3, C2CD4C, F2, KCNQ3, EXOC3L4, NYX, WDR97, CTNND1, LRRC14B, CXCL3, CARD9, TRPV2, ARHGEF15, ALPK1, GAL3ST2, CACNG1, ZFYVE26, GPR62, DBX1, TBX1, RXFP3, GALNT11, MROH2A, NCDN, IRF2BPL, BCAN, LRRC55, BEST2, F7, LRP5, KAT2B, PNMA1, SHANK2, HKDC1, GATA6, SLC25A25, IGFN1, LARP4B, RANBP3, TRPC3, B3GNT9, KDM6B, MAN2B1, PODXL2, TMEM9, USP49, ITSN1, SACK1E, CSNK1G2, PKN3, MAEA, AJM1, MFAP3L, TPRN, EPHA2, SLC45A4, COPS7A, HIVEP3, SOCS1, NUP98, PBX4, CRYGN, SHISA4, LHX6, GPR132, GPR153, TMEM198, HOXB1, CASKIN1, TBC1D24, PGAM5, FOXP1, MGMT, EBF3, MTUS2, MKX, PLEKHG6, LPIN2, NRP1, COL5A1, SLC29A1, MPL, TMEM150B, KIF21B, TVP23A, ACOX3, RASSF10, SULT2B1, IGHMBP2, SLC4A2, SNRPN, MYO18A, SCAF4, JPH1, LRTM2, KIF14, FBXO39, INAVA, RXRA, LIMCH1, ARHGEF19, MICAL3, ATP8B1, HPDL, PACSIN1, ADGRD1, RAB11B, DUSP8, WNT7B, RIN3, PLEKHA6, TRPV3, ABCB8, SEC61A2, MAP1B, HOXA5, CCDC106, PPL, RRBP1, ARFGAP2, ARSB, SIK1, CLDN4, NPHS2, SBK1, CLEC18C, PROZ, FZD10, CDH23, ITPRIPL1, SACK1F, FAT3, CACNA1H, GPRIN3, DNAH2, CHD6, NR2F1, DNAH9, DPEP1, DRC11L, ZDHHC1, ASRGL1, PPFIA4, CPLANE2, GBX2, NPY, ACSL1, HOXB4, ITPKB, FLNB, AFAP1L2, HIC2, MTA3, PPP1R13B, OTOG, SLC22A1, CELSR1, STK40, TSPEAR, RAPH1, FAM222A, CLEC14A, AKNA, ENG, NUSAP1, IL3RA, ASB10, TRAF6, IRX5, UBC, ACTN3, SLC27A5, SPPL2B, GSN, GALR2, SLC22A31, ANKRD52, CHRD, DDC, KIF7, POLR3H, NEDD4L, EGR3, PLCL2, COL14A1, DPP6, COL27A1, ADAMTSL2, TMEM50B, NFATC1, ROBO4, FMNL1, MITF, PITPNM2, P2RY2, ERF, TMEM184A, RNF112, DIRAS3, NOP14, MYH11, ARPC1B, TENT4A, CORO6, SHOX2, CD248, PODNL1, MAB21L2, KCNT1, WNK2, CNTN2, F3, LGI3, PLEKHM1, RIN2, B4GALT6, RIPOR1, ZNF574, CCDC116, SEMA6C, ENPEP, RIN1, AK1, ITIH4, POLR2H, RBM15, MED15, SLC8A2, EFCC1, ABCA3, CPNE5, LRRC8E, ATP1B3, DIO3, DISP3, SPRY4, ZNF511, ADRM1, SNAI3, KIF1A, CD34, EDAR, BAG1, PLXND1, MRM2, ZCCHC3, RAF1, RADX, RBP1, MFN2, NKAPL, C1QL2, TRAF3, C1QTNF8, SPTB, EIF4EBP1, PRRT3, FAM181A, RP1L1, MEX3A, KSR2, TBX18, DBNDD2, CD93, SIGLEC1, NSMF, RCC1L, WDR59, SLC20A2, MAPK15, PES1, NAT14, SNED1, SP6, NKG7, PRMT8, MATK, GRM5, DZIP1, AGO2, RAMAC, B4GALNT4, PEAK3, TNXB, PKM, IRX2, FZD9, NLRP6, PODN, MTCL2, SLC25A10, DLL1, PSMC1, NUMA1, WNK1, JRK, SNRNP70, FAM170B, RHEB, TXNDC11, PRR35, SERPINB6, RNF114, PLXNA2, DYSF, DLG5, BCKDK, BIN1, REXO1, GPC1, JAKMIP3, DOK4, CHPF, ABCA7, EMILIN3, CACNA1S, NODAL, ESPNL, PPFIA1, KCNA5, HSPG2, FAM78A, LRFN1, OXT, ALS2CL, SEMA4C, DMPK, YWHAG, SLIT3, ARHGEF7, CFAP99, CROCC2, BUB1, TELO2, MYRF, CXCL2, HOMER3, ASIC2, FGD5, ART1, APBA2, NID2, CCDC42, KLF3, MYLK2, NANOS2, NUP210, TECPR2, DHX32, CA3, EXTL1, SCX, CACNA2D2, OSBP2, AP1G2, CRYL1, FBRS, SLC12A4, AS3MT, SLC25A1, ISM1, CRHR1, MRTFA, ISLR2, CRYBB3, WHRN, RASIP1, RSPH6A, NR2F2, CLDN7, RFTN1, LXN, RTN4RL1, PKMYT1, EVX2, PLEKHG2, KCNK10, ASB18, CATIP, ADAMTS10, FAM131C, KCNC4, SCIMP, PAPOLB, OOEP, AHDC1, HIF3A, TTLL12, PLEKHO1, DMRT2, LRRN4, ZNF385D, SPSB3, MMRN2, SPEG, FYCO1, SLC25A45, TERT, DOCK4, UNC5B, NAPRT, METTL27, TUBA3C, PGAP6, FBLN7, PKLR, NYAP1, SNX29, NDUFA7, ACP7, NTN1, STK24, CSRNP1, CUL4A, PCSK6, TFR2, PPP1R27, MYL10, PDCD11, LTBP4, TNFRSF19, RFX2, NEDD9, GTSE1, LOXL4, ZNF787, EVA1B, ZFYVE28, NBDY, CIMAP2, KYAT1, PCNX3, LRRC24, SYDE1, NR1H2, TMEM108, MAPK4, SLITRK5, CNOT3, TUBA3E, TPCN1, ANKS1A, SH2D5, TNNI2, CACNG4, REEP6, CPT1C, SLC22A14, ACOT4, TRIM10, KLK15, TNNC2, SYNPO2, LRP8, NOP53, MAP1S, P3H3, CYB561, FKRP, TNNT3, CTF1, SARS2, PPP2R5D, CD6, SH2B3, TGFBR2, LRRC61, ZSWIM9, LHX2, FAM124B, MSANTD1, FAM117A, UBXN1, RUNDC3A
